Paper: PMC7438239
Gene lists read by software from the paper's tables and supplementary files (Rummagene). Names were converted to human gene symbols, whatever the organism studied; row order is not kept.

Column: v1.xml-Table_1-Gene
Genes (35): CLCA1, CTSG, SLC45A4, SLC9B2, FETUB, TPSB2, GALNT17, NTRK1, CST2, KYAT1, SLC24A3, HRH4, ABO, PRB2, GCSAML, MS4A2, CST4, SLC5A5, GATA2, TAL1, LGALS12, TPSG1, DQX1, KCNJ16, CISH, GCNT4, PTCHD4, CDK15, CLC, PTGDR2, ST18, CEP72, C3orf70, HS3ST4, SLC7A1
